Source: Rummagene, which extracts columns of genes from supplementary tables. Genes are given as human symbols even where the study used another organism, and not in the table's order.

Genes (13): AKT1, BAK1, BAX, BCL2L11, CASP3, CASP9, CCND1, CDK4, CYCS, GAPDH, NFKB1, PIDD1, TP53
Column: ijms-26-05469.nxml-Table_1-Gene

Paper: PMC12192944
